Paper: PMC9117215
Gene lists read by software from the paper's tables and supplementary files (Rummagene). Names were converted to human gene symbols, whatever the organism studied; row order is not kept.

Column: 41598_2022_Article_12197.nxml--Gene_name
Caption: A univariate analysis identified 7**1**  List of proteins that generated the 71 significant urinary peptides identified in this study, along with their Uniprot IDs, gene names, and the number of peptides detected from each protein. Proteins names marked with a * were previously identified as changing in IC/BPS by prior proteomic studies21–23SPP1UMODPIGRCD99ITIH4SECTM1AMBPC1RLCOL3A1PROCRHBBINSKNG1HSPG2ROBO4ORM1/ORM2SERPINA1ACTB/ACTG1ALBCOL1A1COL10A1COL18A1COL22A1CSTAFGBGSNH1-2H1-4IGFBP7IGF2IGHG1/IGHG2KLK1LMAN2NID1NPWPIK3IP1SOD3VGFXYLT1
Genes (36): ALB, AMBP, C1RL, CD99, COL10A1, COL18A1, COL1A1, COL22A1, COL3A1, CSTA, FGB, GSN, H1-2, H1-4, HBB, HSPG2, IGF2, IGFBP7, INS, ITIH4, KLK1, KNG1, LMAN2, NID1, NPW, PIGR, PIK3IP1, PROCR, ROBO4, SECTM1, SERPINA1, SOD3, SPP1, UMOD, VGF, XYLT1
